Gene lists read by software from the paper's tables and supplementary files (Rummagene). Names were converted to human gene symbols, whatever the organism studied; row order is not kept.

Genes (7): BRAF, TP53, CD274, GATA3, ERBB2, KRAS, EGFR
Column: mi-04-03-00145.nxml-Table_I-Tumor_markers

Paper: PMC11618985
